Paper: PMC4641175
Source: Rummagene, which extracts columns of genes from supplementary tables. Genes are given as human symbols even where the study used another organism, and not in the table's order.

Column: CRIM2015-379730.nxml--New_label
Caption: distal arthrogryposis syndrome have been particularly described in Online Mendelian Inheritance in Man (OMIM) (**Table 1**)  Syndrome types, labels, and OMIM Numbers for the distal arthrogryposis∗DA1DA2ADA2BDA3DA4DA5DA6DA7DA8DA9DA10
Genes (5): FBN2, MYH3, MYH8, PIEZO2, TPM2
